Paper: PMC11032309
Gene lists read by software from the paper's tables and supplementary files (Rummagene). Names were converted to human gene symbols, whatever the organism studied; row order is not kept.

Column: 41467_2024_47801_MOESM1_ESM.pdf-5-Tube_1; 41467_2024_47801_MOESM1_ESM.pdf-35-1
Genes (7): SDC1, PTPRC, NCAM1, CD19, CD38, CD27, TNFRSF17

Column: 41467_2024_47801_MOESM1_ESM.pdf-5-Tube_2; 41467_2024_47801_MOESM1_ESM.pdf-35-2
Genes (5): CD38, CD19, PTPRC, SDC1, TNFRSF17
